Paper: PMC5830929
Gene lists read by software from the paper's tables and supplementary files (Rummagene). Names were converted to human gene symbols, whatever the organism studied; row order is not kept.

Column: supp_gad.301887.117_Supplemental_Table_S2.xlsx-Sheet1-Symbol
Caption: Supplemental Material
Genes (806): ABCA4, ABCB4, ABCB5, ABCC9, ABHD10, ABHD16B, ABLIM1, ACAT2, ACTBL2, ACTG1, ACTN4, ACVR2A, ADAM19, ADAMTS12, ADARB2, ADGRB3, ADGRL2, ADGRL3, ADGRV1, ADM, AFDN, AFF1, AGAP1, AGR3, AHCYL1, AHDC1, AJUBA, AKAP1, AKR1D1, AKT3, ALDH3B1, ALKAL2, ALPK2, AMOTL2, ANGPT1, ANKRD1, ANKRD18A, ANKS1A, ANP32A, ANXA1, APLN, APLNR, AQP4, ARAP3, ARGLU1, ARHGAP23, ARHGAP26, ARHGAP28, ARHGEF10L, ARHGEF17, ARID1A, ARID3A, ARL15, ARL4A, ARL4C, ARMC12, ARRB1, ASTN2, ATF7IP, ATOH8, ATP10A, ATP11B, ATP6V0A1, ATXN10, ATXN3L, AXIN2, B3GALT2, B3GAT1, B3GLCT, BAHCC1, BAIAP2, BBC3, BCAR1, BCAR3, BCAT1, BCKDHB, BCL2L1, BCL9L, BCOR, BCR, BET1, BHLHE22, BICRA, BMF, BMP7, BMPR1B, BOC, BRD2, BTBD19, BTBD3, BTBD9, C14orf132, C4orf51, CACHD1, CADM2, CAMK2D, CAPRIN1, CASZ1, CBX7, CCDC160, CCDC42, CCDC54, CCDC57, CCDC80, CCDC85C, CCN1, CCN2, CCND1, CCNL1, CD180, CD36, CD47, CD82, CDC42EP1, CDC42EP3, CDC5L, CDH2, CDH4, CDH7, CDH8, CDH9, CDK2AP1, CDK5RAP3, CDK6, CDKN1B, CELF4, CELSR2, CEMIP2, CERCAM, CFDP1, CHD1, CHD2, CHN1, CHRNA1, CIBAR2, CIPC, CIRBP, CITED2, CLIC1, CLSTN2, CLXN, CLYBL, CNN3, CNTFR, COBL, COL11A1, COL26A1, COL27A1, COL2A1, COL3A1, COL4A2, COL8A1, CORO1C, COTL1, CP, CPA1, CPNE4, CPO, CRABP1, CRB2, CREB5, CRIM1, CRISPLD1, CROCC, CRYBA4, CRYBG2, CSF1, CSRNP3, CSRP1, CSRP2, CTBP2, CTDSP2, CTNNA3, CTNND2, CUBN, CUEDC1, CWC22, CXADR, CXXC5, DAD1, DCC, DCDC1, DDAH1, DDR1, DENND2B, DGKI, DICER1, DIO3, DISC1, DLG4, DLGAP1, DNAH7, DNAJB12, DNAJB6, DNAJC1, DOCK5, DOK5, DPYD, DPYSL5, DSEL, DUSP4, DUSP6, E2F6, ECT2, EDN2, EEF1A1, EEF1E1, EFCC1, EFNA5, EFNB2, EHBP1, EHD4, ELMO1, ELOVL6, EMSY, EN2, ENPP2, EPHA2, EPHA3, EPHA7, EPHB3, EPN2, EPS8, ERBB4, ERC2, ETV1, ETV6, FADS2, FAM167A, FAT1, FAT4, FBLN1, FDFT1, FGD6, FGF10, FGFBP3, FGFR1, FGFR3, FGGY, FHOD3, FIGN, FIGNL2, FIZ1, FMNL2, FNBP1, FNDC3B, FNDC9, FOXK1, FOXO1, FOXP2, FOXP4, FRMD4A, FSCN1, FSIP1, FYN, FZD2, FZD3, FZD7, GABBR1, GALNT10, GBX2, GDF11, GLI2, GLI3, GNAI2, GNAL, GOLIM4, GPC5, GPR55, GPR84, GRAMD2B, GREB1L, GRHPR, GRIA1, GRIN2A, GRM3, GUCY1A2, GULP1, GYPA, H2AC8, H3C2, HACE1, HDAC5, HDAC7, HDGF, HES1, HGD, HHIPL1, HMGA1, HMGA2, HMGCLL1, HNRNPA2B1, HS1BP3, HS3ST3B1, HS3ST5, HS6ST1, HSD17B8, HSPG2, HYDIN, IER2, IER3, IER5, IER5L, IFFO1, IFFO2, IFITM3, IGDCC3, IGF1R, IGF2BP1, IGF2BP3, IGFBP2, IGFBP3, IGFL3, ILDR2, INF2, INTS14, IQCK, IRF2, IRF2BP2, IRF2BPL, IRS1, IRS2, IRX2, IRX4, ITGB1, ITGB8, ITPKB, ITPRIP, JAG1, JARID2, JAZF1, JUND, KALRN, KAZN, KBTBD8, KCMF1, KCNJ6, KCNK12, KCNMA1, KCNQ1, KCNQ2, KCTD10, KCTD12, KDM2B, KIRREL1, KLF12, KLF3, KLF7, KLHL1, KLHL25, KMT2E, KRR1, LAMC1, LARGE1, LASP1, LCORL, LDB1, LDLRAD3, LDLRAP1, LEMD1, LEMD2, LFNG, LGALSL, LGI1, LGR4, LHCGR, LHFPL6, LIMCH1, LIN28A, LIN28B, LINGO1, LIPG, LMNA, LPAR1, LPP, LRATD2, LRIG1, LRP1, LRP2, LRRC4C, LRRN1, LRRN3, LSS, LZTS1, MACC1, MACF1, MACROD2, MAGI1, MAGI2, MAML2, MAML3, MAP1B, MAP2, MAP4K3, MAP7D1, MAPK10, MARCKS, MATN1, MATN2, MBL2, MBNL2, MCF2L, MCTP2, ME3, MEDAG, METTL24, MID1, MIDN, MME, MMS22L, MN1, MNT, MON2, MPDZ, MRM3, MRPL23, MSI1, MSI2, MSRB3, MTCL1, MTNR1B, MYC, MYCL, MYCN, MYEOV, MYH9, MYO10, MYO16, MYO1D, MYOF, NAB2, NAV1, NBAS, NCALD, NCKAP5, NCOR2, NDST1, NEBL, NECTIN3, NEDD1, NEDD9, NEFL, NEK6, NES, NFE2L3, NHSL1, NHSL2, NIBAN2, NLGN4X, NMBR, NOL4L, NOTCH1, NOVA1, NPAS3, NR2F1, NR2F2, NRCAM, NRP2, NRXN1, NSD2, NSF, NTMT1, NUAK1, NUAK2, NXN, NYAP2, NYX, OGFRL1, OLFM4, ONECUT1, OR10A6, OR5AK2, OSMR, OTOL1, P3H2, PACSIN2, PAK1, PALLD, PALM2AKAP2, PALS1, PAPPA, PARD3B, PARG, PATZ1, PBX1, PCBP1, PCCA, PCDH1, PCDH18, PCDH9, PCDHGC5, PCGF5, PDE3A, PDE4B, PDE4DIP, PDGFB, PDGFC, PDGFRB, PDLIM2, PDZD2, PDZRN3, PEG10, PELO, PFN1, PFN2, PGRMC2, PHC2, PHLDB1, PHLDB2, PHLPP1, PIK3CB, PIM1, PIP4K2A, PIP5K1B, PIPOX, PITRM1, PJA1, PKNOX2, PLAGL1, PLCH1, PLEKHG1, PLEKHG2, PLEKHO1, PLXNB2, PLXND1, PMP22, POC1B, PODXL, POU3F2, POU3F3, POU5F2, PPARGC1A, PPM1H, PPP1CB, PPP1R12B, PPP1R16B, PPP1R18, PPP2R2B, PPP4R1, PREX1, PREX2, PRKAG2, PRKCA, PRR16, PRTFDC1, PRTG, PSAP, PSD3, PTBP2, PTCH1, PTDSS1, PTN, PTPRD, PTPRN2, PTPRZ1, PTX3, PUF60, PYDC2, PZP, QKI, QTRT2, RAD51B, RAI1, RALGAPA2, RAPGEF2, RAPGEF5, RARB, RASA3, RASAL2, RASSF8, RBMS1, RBMS3, RCAN1, RCOR2, RERE, RFPL4B, RFX2, RFX3, RFX4, RGCC, RGL1, RGMA, RGMB, RGS1, RGS20, RGS3, RGS9, RHOB, RIPOR2, RMI2, RND3, RNF130, RNF152, RNF220, ROR2, RUMY3, SALL2, SAMD4A, SC5D, SCD, SCHIP1, SCYL1, SDC2, SDK1, SDK2, SEC14L1, SEC31B, SEL1L2, SEMA3A, SEMA3C, SEMA5B, SEMA6A, SEPSECS, SEPTIN9, SERPINH1, SETD1B, SFRP2, SH2D1A, SH3BP4, SH3RF1, SHB, SHC1, SHC3, SHISAL1, SHROOM3, SINHCAF, SIPA1L2, SKI, SKIDA1, SKOR1, SLC12A8, SLC22A23, SLC27A3, SLC2A1, SLC30A8, SLC35F1, SLC38A2, SLC7A11, SLIT2, SLITRK5, SMARCA2, SMOC1, SMS, SNTG1, SOBP, SOCS3, SORBS2, SORCS3, SOWAHC, SOX1, SOX11, SOX12, SOX13, SOX2, SOX21, SOX4, SOX5, SP3, SPAG9, SPARC, SPATA13, SPATA6L, SPATS2L, SPEN, SPHK1, SPOCK1, SPRED1, SPRY1, SPRY2, SPRY4, SPSB4, SRC, SREBF2, SRGAP1, SSBP3, SSBP4, SSH1, ST6GALNAC3, ST8SIA4, STK10, STK40, STON2, STPG2, SUFU, SUGCT, SULF1, SULF2, SWAP70, SYNGAP1, SYT10, TACC1, TANC1, TANC2, TBC1D4, TBL1XR1, TCF12, TCF7L2, TCIM, TCP11, TDRD15, TDRD3, TEAD1, TEAD3, TENM2, TENM3, TENT5B, TGIF1, THBS3, THUMPD3, TIAM1, TIAM2, TLE4, TLN1, TMCO5A, TMEM161B, TMEM170B, TMEM182, TMEM38B, TMSB4X, TMTC2, TNFRSF1A, TNIK, TNNT2, TNRC18, TNS3, TOMM20, TOX, TOX3, TPM1, TPRA1, TRAF4, TRAK1, TRAM2, TRIB2, TRIM2, TRIM62, TRIM71, TRIO, TRMT61A, TRPC4, TRPV3, TSC22D2, TSEN15, TSHZ2, TSPAN14, TSPAN18, TTC21B, TTC7A, TTC7B, TTYH1, TTYH3, TUBA1A, TUBB2A, TXNRD2, UBC, UBE2V2, UBIAD1, UNC5CL, USH2A, USP25, VAC14, VANGL2, VAT1L, VAV2, VCAN, VCX3A, VEPH1, VEZF1, VGLL3, VIM, VMP1, VTCN1, VWC2, WDR25, WEE1, WNT2B, WNT3, WSCD1, WWOX, XPR1, XXYLT1, YPEL4, ZBED11, ZBTB16, ZBTB18, ZBTB2, ZC3H4, ZEB2, ZFHX3, ZFP36L2, ZIC1, ZIC2, ZIC4, ZMAT4, ZMIZ1, ZMYND8, ZNF219, ZNF366, ZNF423, ZNF462, ZNF532, ZNF608, ZNF706, ZNF710, ZNF775, ZNRF3

Column: supp_gad.301887.117_Supplemental_Table_S3.xlsx-Sheet1-Downregulated_genes_in_CHD7-KD_and_CHARGE_NE_cells
Caption: Supplemental Material
Genes (39): ABCC9, ARHGEF16, BMP3, BTBD17, CAMKV, CHD7, CKB, CNTNAP2, DIO3, EFCC1, FGFR3, FXYD6, GAREM2, GLIPR1L1, GNG11, GNG4, GRM3, KCNK12, MAP6, MSI1, NEBL, NELL2, NMU, NUP210, OCSTAMP, PIERCE1, PLCH1, POU3F2, PTCH1, RALYL, RCOR2, SAPCD2, SEMA5B, SEPTIN3, SOX21, TAGLN3, TMEM88, ZBTB12, ZBTB16

Column: supp_gad.301887.117_Supplemental_Table_S3.xlsx-Sheet1-Upregulated_genes_in_CHD7-KD_and_CHARGE_NE_cells
Caption: Supplemental Material
Genes (178): ACTG2, ADGRA2, ADORA2B, ADRA1B, ALDH1A3, ALPK1, ANO4, ANXA3, ARHGAP18, ARHGDIB, ARSJ, ATP10B, ATXN1, B4GALT1, BEAN1, BGN, BHLHE40, BNC2, C3orf70, C5orf46, CBR3, CCDC3, CCPG1, CD44, CDH11, CDH13, CEBPD, CEMIP, CHGA, CHSY3, COL12A1, COL13A1, CPD, CTSC, CYBRD1, CYP1B1, DACT1, DCAF6, DCBLD1, DENND1B, DNAJC12, DOK6, DPYD, DRC4, ECM1, EDN1, EDNRA, EGF, EGFLAM, EMILIN2, ENDOD1, ENG, ENTPD1, EPAS1, EPDR1, EPHB1, EPS8, ERAP2, FAM110B, FAM241A, FAM43A, FAR2, FHDC1, FHL1, FLI1, FLNB, FRZB, FZD6, GBP1, GLRX, GRAMD2B, HCLS1, HEPH, IFI16, IFIT2, IGFBP3, IGFBP6, IGFBP7, IL13RA1, IL1A, IL1R1, IL1RAP, IL7R, INKA1, ITGA1, ITGA10, ITGA11, ITGA4, JAK1, LAMA2, LAMC3, LAPTM4A, LOX, LRRC32, LRRC8C, LY96, MARCHF4, MATN3, MEF2C, MMP15, MOXD1, MT1A, MYLIP, MYOM1, NCAM2, NDP, NDRG1, NFIA, NGFR, NPY, NTF3, NTM, OLFML1, OSMR, PCP4, PDGFRA, PDZD2, PKDCC, PLAU, PLAUR, PLEKHF1, PLEKHH2, PLXNA2, PPIC, PRAG1, PRNP, PRRX1, PTGFRN, PWWP3B, RAPGEF5, RASIP1, RCSD1, RECK, RGS16, RHOU, RNF43, ROPN1, SCRG1, SEL1L3, SELENOP, SEMA5A, SERPINA3, SERPINB7, SERPINE2, SERPINI1, SH3KBP1, SHISA2, SIX1, SIX4, SLC39A8, SMOC2, SPARCL1, SRPX, ST3GAL5, STAMBPL1, STING1, TANC1, TENM4, TF, TGFB2, TGFBI, TGFBR2, TIMP2, TM4SF1, TMEM135, TMEM154, TNC, TNFAIP3, TNFRSF19, TPD52L1, TRANK1, TRIM22, TRIM38, TTLL7, ULBP1, VASH1, VWF, ZDHHC14

Column: supp_gad.301887.117_Supplemental_Table_S3.xlsx-Sheet1-Downregulated_genes_among_super-enhancer_associated_genes_in_CHD7-KD_and_CHARGE_NE_cells
Caption: Supplemental Material
Genes (12): ABCC9, DIO3, FGFR3, GRM3, KCNK12, MSI1, PLCH1, POU3F2, PTCH1, SEMA5B, SOX21, ZBTB16

Column: supp_gad.301887.117_Supplemental_Table_S3.xlsx-Sheet1-Upregulated_genes_among_super-enhancer_associated_genes_in_CHD7-KD_and_CHARGE_NE_cells
Caption: Supplemental Material
Genes (8): DPYD, EPS8, GRAMD2B, IGFBP3, OSMR, PDZD2, RAPGEF5, TANC1
